Paper: PMC9886283 (part 45 of 238)
Gene lists read by software from the paper's tables and supplementary files (Rummagene). Names were converted to human gene symbols, whatever the organism studied; row order is not kept.

Column: Table1.XLSX-target_module_up_symbol-Unnamed_220
Caption: Click here for additional data file
Genes (2414): A4GALT AAAS AAMDC AATF ABCA2 ABCC1 ABCC5 ABCE1 ABHD10 ABHD4 ABHD5 ABHD6 ABHD8 ABRAXAS2 ACAA1 ACACA ACAD10 ACBD4 ACE ACHE ACKR4 ACLY ACOT11 ACP2 ACP5 ACSF2 ACSL3 ACTL6B ACTN2 ACTN3 ACTN4 ACTR10 ACTR1A ACTR3B ACVR1 ACVR1B ACVRL1 ACYP1 ACYP2 ADA ADAM10 ADAM23 ADAM30 ADAMDEC1 ADAMTS6 ADAMTSL4 ADAP2 ADARB1 ADARB2 ADAT1 ADCY2 ADCY3 ADCY6 ADCY8 ADGRE2 ADH5 ADO ADORA1 ADORA3 ADRB2 AFF1 AGAP1 AGAP2 AGBL2 AGER AGFG1 AGGF1 AGL AGPAT4 AGPAT5 AGPS AGR2 AGRN AGT AHDC1 AIM2 AIMP1 AIMP2 AK1 AK5 AKAP5 AKR1C1 ALDH1B1 ALDH3B2 ALDOC ALG8 ALOXE3 AMD1 AMDHD2 AMOT AMPD1 ANAPC1 ANAPC13 ANAPC5 ANKMY1 ANKRD12 ANKRD2 ANKRD26 ANKRD49 ANKRD6 ANO1 ANO2 ANOS1 ANP32B ANP32E ANTKMT ANXA3 ANXA6 ANXA7 AP2S1 AP3B2 AP4S1 AP5Z1 APBA2 APBB1IP APBB2 APBB3 APC APOBEC3G APOBR APOE APOL1 APOL6 APPBP2 AQP3 AQP7 ARF3 ARF4 ARFGAP2 ARFGEF1 ARHGAP19 ARHGAP22 ARHGDIG ARHGEF10 ARHGEF10L ARHGEF15 ARHGEF17 ARHGEF26 ARHGEF4 ARHGEF6 ARID3B ARID4B ARID5B ARK2N ARL1 ARL2 ARL4A ARL4C ARL6IP4 ARL8B ARMC1 ARPC1A ARPC5L ARSB ARSD ART3 ARVCF ASAP3 ASB8 ASCC3 ASIC3 ASNSD1 ASPHD1 ASPN ATAD2 ATAT1 ATF1 ATF3 ATF4 ATF5 ATOSB ATP13A1 ATP13A3 ATP2A3 ATP2B3 ATP5MC1 ATP5MC2 ATP5MC3 ATP5PO ATP6AP1 ATP6V0B ATP6V0D1 ATP6V0E1 ATP6V1C1 ATP6V1D ATP7A ATR AUNIP AUP1 AURKA AURKAIP1 AVPR1A AXIN1 B2M B4GALT1 B4GALT5 B4GALT7 B4GAT1 BAAT BABAM1 BABAM2 BAG2 BAG5 BAZ1A BBIP1 BBS7 BCKDHB BCKDK BCL10 BCL2 BCL2A1 BCL2L10 BCL2L11 BCL2L14 BCL3 BCL6 BCL7B BDH1 BDH2 BEAN1 BECN1 BEND5 BET1L BICD1 BIN2 BIRC2 BIRC3 BIRC5 BLCAP BLMH BLNK BLTP2 BLVRA BMP2 BMP4 BNIP3 BNIP3L BRAP BRCA1 BRCC3 BRD3 BRINP1 BRSK2 BRWD1 BSDC1 BSN BST2 BTBD1 BTBD8 BTF3 BTK BTN2A1 BTN3A2 BTN3A3 BTRC BUB1B BUB3 BUD23 BZW1 BZW2 C10orf95 C11orf24 C19orf53 C1GALT1C1 C1QL1 C2CD2 C2CD2L C2orf68 C5orf15 C6orf47 C9orf78 CA10 CA4 CA5B CAB39L CABIN1 CABP1 CACFD1 CACNA1A CACNA1C CACNA1H CACNG2 CACNG3 CACNG4 CALCOCO1 CALM3 CAMK1D CAMK1G CAMK2G CAMKV CAMLG CAMTA2 CAND1 CAPG CAPN1 CAPN11 CAPNS1 CAPZA2 CARD9 CARS2 CASC3 CASP10 CASP2 CASP3 CASP7 CASP9 CAV1 CAVIN1 CAVIN2 CBFA2T3 CBLC CBLL1 CBS CBX1 CBX3 CBX5 CC2D1A CCDC134 CCDC181 CCDC22 CCDC28A CCDC57 CCDC88A CCDC88C CCDC92 CCL11 CCL18 CCL2 CCNA1 CCNA2 CCND1 CCNF CCNL2 CCP110 CCR2 CCT3 CCT6B CD164 CD22 CD300A CD55 CD68 CD84 CD86 CDC123 CDC14A CDC25A CDC25B CDC37 CDC42 CDC42BPA CDC50A CDC7 CDC73 CDCA3 CDCA4 CDCP1 CDH1 CDH13 CDH18 CDK1 CDK10 CDK19 CDK2AP1 CDK3 CDK5R1 CDK5RAP2 CDKL1 CDKL3 CDKN1C CDKN3 CDO1 CEBPD CEBPZ CELSR1 CELSR2 CELSR3 CEMIP2 CENPE CEP152 CEP162 CEP170 CEP68 CES1 CFB CFH CH25H CHI3L1 CHI3L2 CHIC2 CHKB CHMP4A CHMP6 CHMP7 CHN1 CHORDC1 CHP2 CHPT1 CHRDL1 CHRNA10 CIAO3 CIDEC CIRBP CISD1 CKAP2 CKAP5 CKS1B CLDN1 CLDN7 CLDN8 CLEC1A CLEC3B CLIC1 CLIC2 CLIC3 CLIC4 CLK3 CLN3 CLPTM1 CLPX CLSTN2 CLTB CLTC CMC2 CMPK1 CNDP2 CNGA1 CNKSR2 CNNM1 CNNM2 CNOT7 CNP COASY COBL COG4 COL13A1 COL4A1 COL5A1 COL5A3 COL7A1 COMMD10 COMMD4 COPS7A COPS8 COQ8A CORIN CORO1B CORO2A COX15 COX6A1 COX6C COXFA4 COXFA4L2 CPE CPM CPNE6 CPT1A CPVL CREB3 CREB3L1 CREG1 CRELD2 CRHR1 CRIP1 CROCC CRTAP CRY1 CRY2 CRYBG2 CRYZ CSAD CSDC2 CSE1L CSF1 CSF2RB CSK CSNK1D CSPG4 CST3 CSTF2T CSTPP1 CTDSP1 CTDSP2 CTNNBL1 CTNND2 CTR9 CTSA CTSF CTSL CTSO CTSW CUL7 CX3CL1 CXCL2 CXCL5 CXCL8 CXCR4 CXCR6 CXXC4 CYC1 CYP1B1 CYP20A1 CYP2D6 CYP2E1 CYP51A1 CYTH2 CYTIP DAG1 DAPP1 DARS1 DAXX DBF4 DCAF16 DCAF4 DCHS1 DCK DCLK2 DCLRE1B DCLRE1C DCUN1D1 DCXR DDAH2 DDIT3 DDT DDX1 DDX46 DDX5 DDX50 DEF6 DELE1 DENND2A DENND2D DENND6B DENR DEXI DFFA DGCR8 DGKD DGLUCY DHCR24 DHODH DHX16 DHX34 DHX38 DIMT1 DIO2 DIPK2B DKK3 DLEC1 DLG1 DLG2 DLGAP4 DLGAP5 DLK2 DMTF1 DNAI2 DNAI7 DNAJA1 DNAJB1 DNAJB2 DNAJB4 DNAJC11 DNAJC17 DNAJC2 DNAJC28 DNAJC8 DNAJC9 DNAL4 DNALI1 DNASE1L1 DNASE1L3 DNASE2 DNM1 DNMT3B DOCK10 DOCK4 DOCK5 DOCK6 DOCK9 DOK2 DOK5 DOLK DPEP2 DPH5 DPP4 DPYSL4 DRC11 DRG2 DRICH1 DSC2 DSCAM DSCC1 DSG3 DSTYK DTX2 DUOX2 DUS2 DUSP10 DUSP12 DUSP4 DYM DYRK1A DYRK2 DYRK3 E2F1 E2F2 E2F4 E2F5 EAPP EBNA1BP2 EBP ECPAS EDEM1 EDF1 EDN3 EEA1 EED EEF1AKMT3 EEF1D EEIG1 EFHC1 EFNA3 EFNB1 EFS EGF EGR2 EHD1 EHF EIF1AX EIF1B EIF2B1 EIF2B4 EIF3B EIF3G EIF3M EIF4A1 EIF4A3 EIF4EBP1 EIF6 ELF4 ELK1 ELK3 ELMO1 ELOVL4 ELOVL6 ELP4 ELP5 ELSPBP1 EMC7 EML3 EML4 EMP1 EMSY ENDOG ENO1 ENOPH1 ENOSF1 EPAS1 EPB41L4A EPB41L4B EPHA3 EPHB1 EPN3 EPOR EPRS1 EPS8L1 ERAL1 ERAP2 ERBB3 ERBB4 ERCC3 ERGIC3 ERN1 ERO1A ESD ESPL1 ESRP2 ETF1 ETNK1 ETS1 ETV6 EXOSC7 EXOSC8 EXOSC9 EZH1 EZH2 FABP4 FADS2 FAIM FAM107A FAM114A1 FAM114A2 FAM168B FAM171A1 FAM174C FAM193B FAM20B FAM222B FAM234B FAM8A1 FARP1 FAS FASTK FASTKD1 FASTKD5 FAT1 FBL FBXL14 FBXL18 FBXL7 FBXO11 FBXO2 FBXO28 FBXO34 FBXO9 FBXW4 FCER1G FCGR2B FCGR2C FCMR FEN1 FERMT2 FEZ1 FEZF2 FFAR3 FGF12 FGFBP1 FGFR1 FGFR2 FGFR4 FH FHL3 FICD FIS1 FKBP14 FKBP15 FKBP2 FKBP3 FKRP FLNA FLOT2 FLT3LG FLT4 FLVCR2 FMNL1 FMO4 FMO5 FNBP4 FNDC3A FNTA FOLR3 FOS FOXC2 FOXE1 FOXF1 FOXF2 FOXJ2 FOXJ3 FOXL2 FOXN1 FOXN2 FOXO4 FPR3 FRMPD4 FRS3 FRYL FRZB FSD1 FTO FTSJ3 FUBP1 FUCA1 FUS FUT1 FUT9 FYCO1 FZD1 FZD10 FZD6 G3BP2 GAB1 GABARAPL1 GABARAPL2 GABBR2 GABPB1 GABRA4 GABRA5 GABRD GABRG2 GABRP GAGE1 GAL3ST4 GALK2 GALNT7 GATD3 GBF1 GBP2 GCC2 GCFC2 GCK GCKR GDAP1 GDPD5 GEMIN4 GET1 GFAP GFOD1 GFPT1 GFUS GGA1 GGA3 GGH GHITM GINS2 GIPC2 GJA5 GJB1 GJC2 GLB1 GLCE GLE1 GLI2 GLOD4 GLRX3 GLRX5 GLT8D1 GLUD2 GLUL GMEB1 GMEB2 GMFB GMIP GMPR2 GNA14 GNA15 GNAI3 GNB2 GNB5 GNG13 GNG4 GNPDA1 GNPTAB GOLGA3 GOLGA5 GOLGA7 GOLGB1 GON4L GORASP2 GPATCH2L GPATCH8 GPC1 GPC4 GPD1 GPER1 GPI GPLD1 GPN3 GPNMB GPR153 GPR161 GPR162 GPR176 GPR3 GPR63 GPRASP3 GPRC5A GRAMD1B GRAMD1C GRIA4 GRIK4 GRIN2C GRK3 GRK5 GRM5 GRPEL1 GRSF1 GSDMB GSK3B GSTP1 GSTZ1 GTF2H5 GTPBP2 GTPBP8 GUCY1B1 GYG1 GYG2 H2AC18 H2AC6 H2AZ2 H2BC11 H2BC21 HADHB HBB HBEGF HBS1L HCFC2 HDAC1 HDAC2 HDAC5 HDAC6 HDDC2 HDGFL3 HECA HELLS HERC3 HERC6 HES1 HES2 HGD HIBCH HIC1 HIGD1B HIKESHI HIPK3 HIRIP3 HLA-DMA HLA-DOA HLA-DOB HLA-DQB2 HLA-DRA HLTF HLX HMG20B HMGB1 HMGB3 HMGCL HMGCS1 HMGN3 HMGN4 HMMR HMOX1 HNRNPA2B1 HNRNPA3 HNRNPD HNRNPH3 HNRNPUL1 HOOK1 HOXA10 HOXA3 HOXA5 HOXB2 HOXC13 HOXC6 HOXD11 HP HPN HPS1 HRH1 HROB HS2ST1 HS3ST3A1 HSD17B10 HSD17B11 HSD17B14 HSD17B6 HSP90B1 HSPA13 HSPA1L HSPA4 HSPA4L HSPA9 HSPB3 HSPE1 HTR1E HYAL3 HYOU1 IBTK ICAM3 ICE1 ICMT IDE IDI1 IER3 IFI35 IFI44L IFIH1 IFITM3 IFRD1 IFT25 IFT27 IFT52 IFT57 IFT88 IGBP1 IGF2BP3 IGF2R IGFBP4 IGSF3 IGSF9B IKBKE IL10RA IL13RA1 IL17RB IL18 IL1B IL1R1 IL2RA IL36R IL3RA IL4R ILF3 IMP3 IMP4 IMPA2 IMPDH1 IMPDH2 INCENP ING4 INO80B INPP4B INPP5K INSIG1 INSR INTS7 IP6K1 IPPK IQCE IQSEC2 IRAK1 IRF5 IRF6 IRF7 IRF9 IRX5 ISG20L2 ITGA2 ITGA5 ITGA6 ITGB1BP2 ITGB2 ITGB3BP ITGB5 ITPR1 ITPR2 ITPR3 JADE1 JADE2 JAG2 JAK2 JAK3 JAM3 JMJD4 JOSD1 JPT1 JRKL JTB JUN KALRN KARS1 KATNIP KAZALD1 KAZN KCNA1 KCNAB1 KCNAB3 KCND1 KCNIP2 KCNJ4 KCNJ6 KCNJ8 KCNK15 KCTD14 KCTD5 KCTD7 KDELR2 KDELR3 KDM3A KDM4B KDM4C KDM5A KDM5B KDR KDSR KEAP1 KHNYN KIAA0319 KIAA0753 KIF11 KIF14 KIF15 KIF17 KIF20A KIF20B KIF5B KIFC3 KIT KLC1 KLF12 KLF6 KLF8 KLHDC3 KLHL18 KLHL21 KLHL22 KLHL24 KLHL36 KLHL9 KLK10 KLRB1 KMT5B KNL1 KPNA1 KPNA3 KPNA4 KPNB1 KRCC1 KRT16 KRT32 KRT37 KRT9 LAD1 LAMA3 LAMB1 LAMC2 LARP1 LARP6 LASP1 LAT2 LATS1 LBR LCMT2 LCN2 LCOR LDHA LETM1 LGALS8 LGALS9 LHCGR LIG1 LILRB1 LIMK1 LIMK2 LIMS2 LIN37 LIPA LMF2 LMO7 LMTK1 LNPEP LONP1 LONRF3 LOXL2 LPAR1 LPCAT1 LRCH4 LRIG2 LRP10 LRP12 LRP2BP LRP3 LRP4 LRRC1 LRRC2 LRRC59 LRRN2 LSM12 LSM3 LSM4 LSM6 LSR LTF LUC7L3 LXN LY6G6C LYN LYRM1 LYVE1 LZTS1 M6PR MAB21L1 MACIR MAD2L1 MADCAM1 MAEA MAFB MAG MAGEF1 MAGI2 MAGT1 MAL MALT1 MAMLD1 MAN1A1 MAN1A2 MAN1C1 MAN2A1 MAN2B1 MAN2C1 MAP2K2 MAP2K5 MAP3K11 MAP3K13 MAP3K2 MAP3K4 MAP3K7 MAP3K9 MAP4K2 MAP7D1 MAPK10 MAPK11 MAPK14 MAPK3 MAPK8IP2 MAPKAPK2 MAPRE3 MARK2 MARK4 MAST1 MAST3 MAT2B MBD1 MBNL1 MBNL2 MBOAT7 MCC MCFD2 MCM2 MCM3 MCM3AP MCPH1 MCTS1 MDH1 ME2 MED13 MED14 MED16 MED24 MED25 MEF2C MEGF8 MELK METAP1 METTL2B METTL3 METTL5 MEX3D MFAP2 MFAP3L MFAP5 MFF MFHAS1 MGAT1 MGST2 MGST3 MICAL2 MICAL3 MICB MID1IP1 MIEF1 MIER2 MIIP MILR1 MINAR1 MINDY2 MINPP1 MIS12 MKLN1 MKRN2 MLEC MLH3 MLLT11 MMP1 MMP15 MMP19 MMP24 MMP27 MMP3 MMUT MNAT1 MOAP1 MOB3B MOCS1 MOK MORC4 MOSPD1 MOSPD2 MPC2 MPPED1 MPRIP MRAS MRC2 MRNIP MROH7 MRPL11 MRPL12 MRPL22 MRPL23 MRPL3 MRPL33 MRPL40 MRPL42 MRPL57 MRPS22 MRPS27 MRPS28 MRPS35 MRPS7 MRTFA MS4A4A MSH3 MSMO1 MSR1 MTERF1 MTERF4 MTF2 MTHFD2 MTIF2 MTMR1 MTMR2 MTMR3 MTMR4 MTRR MTSS2 MTX2 MUL1 MVB12B MVP MYB MYBPH MYCBP2 MYCL MYD88 MYDGF MYF5 MYH7B MYL4 MYL9 MYLK MYLK3 MYO16 MYO1E MYO5A MYOT MYOZ2 N4BP2L1 N4BP3 NAA50 NAAA NAGPA NALF1 NAP1L1 NAP1L2 NASP NAT10 NBR1 NCAPG2 NCK1 NCLN NCOA2 NCOA3 NDEL1 NDOR1 NDRG1 NDST3 NDUFB3 NDUFB5 NDUFS1 NDUFS3 NDUFS7 NECAB2 NEFM NEK11 NELFB NELL2 NEMP1 NET1 NEU1 NEU3 NEURL1 NEUROD2 NEUROD6 NFATC3 NFATC4 NFIL3 NFIX NFKB2 NFKBIA NFKBIB NFKBIE NFRKB NFYA NFYC NGDN NGF NGLY1 NHLH1 NHLH2 NHP2 NIF3L1 NIN NINJ2 NIT1 NLE1 NME3 NME4 NME5 NNT NOAZFP NOD1 NOL4 NOL8 NOL9 NONO NOP16 NOSIP NOTCH4 NPAT NPC1 NPC2 NPDC1 NPEPL1 NPEPPS NPHP4 NPIPA1 NPL NPM3 NPR3 NPRL3 NPY1R NQO1 NR1H2 NR2C2 NR4A3 NRL NRSN2 NT5C NT5M NTF3 NTSR2 NUCB1 NUCB2 NUDT13 NUFIP1 NUP107 NUP37 NUP54 NUP62CL NUP88 NUP93 NUSAP1 NXF1 NXPH4 OASL OAZ2 OCRL ODC1 ODR4 OFD1 OGDHL OGFOD3 OIP5 OMD OPA3 OR10H3 OR12D2 ORC2 ORM1 ORMDL2 OSBPL1A OSGEPL1 OSGIN1 OTUD4 OXSM P2RX4 P2RX7 P3H4 P4HA2 P4HTM PACS1 PACS2 PAFAH2 PAK4 PAK5 PALM PAN2 PANK2 PAQR4 PARG PATZ1 PAWR PBK PBXIP1 PC PCBD1 PCBP4 PCCB PCDH8 PCDHB6 PCMT1 PCNT PCOLCE2 PCYOX1L PCYT1A PDCD1LG2 PDCD2 PDE1B PDE4A PDE6D PDE7B PDE9A PDHA1 PDIA5 PDIA6 PDK2 PDLIM2 PDPK1 PDPN PDPR PDS5B PDSS1 PDXK PDZD2 PDZRN3 PDZRN4 PEBP1 PECR PEX1 PEX11A PEX16 PEX5 PFAS PFKFB3 PGAP4 PGM1 PGPEP1 PGS1 PHB1 PHC1 PHF3 PHGDH PHKG2 PHYHIP PI4K2A PIAS1 PIBF1 PICK1 PID1 PIGH PIGK PIGN PIGO PIK3CA PIK3IP1 PIK3R3 PIP4K2B PIP4K2C PITPNC1 PITPNM1 PITRM1 PJA1 PJA2 PKD1 PKIG PKMYT1 PKP3 PLA2G15 PLA2G6 PLA2R1 PLAAT3 PLAC8 PLAGL2 PLAUR PLCB3 PLCB4 PLCD1 PLCG1 PLCL1 PLEC PLEKHF1 PLEKHG3 PLEKHG6 PLEKHH3 PLEKHM1 PLEKHM2 PLEKHO1 PLK1 PLOD1 PLPPR2 PLS1 PLVAP PLXNB2 PMAIP1 PMEPA1 PMPCA PMPCB PNKP PNMA8A PNP PNPO PODXL POLD2 POLD4 POLE2 POLR2A POMT2 POP1 POP4 POU6F1 PPA2 PPARA PPARD PPARGC1A PPAT PPCDC PPFIA2 PPIA PPIF PPIH PPIP5K1 PPM1E PPM1G PPOX PPP1R14B PPP1R16B PPP1R3A PPP2R1A PPP2R2A PPP2R3A PPP2R5B PPP4R2 PPP4R3A PPP6R2 PPP6R3 PRCP PRDM2 PRDX1 PRELID3A PRG4 PRICKLE3 PRKAG1 PRKAG2 PRKCD PRKCH PRKCQ PRKCZ PRKDC PRLR PROZ PRPF3 PRPF39 PRPH2 PRR15L PRR16 PRRC2B PRRG2 PRRX1 PRSS16 PRSS53 PSAT1 PSMA3 PSMA4 PSMA5 PSMA6 PSMB4 PSMB7 PSMC1 PSMC3 PSMC4 PSMD1 PSMD10 PSMD14 PSMD4 PSME3IP1 PSME4 PSTPIP1 PSTPIP2 PTAFR PTCD3 PTCH1 PTCH2 PTDSS2 PTGES PTGES3 PTGIR PTGS2 PTK2B PTK7 PTMS PTPA PTPN1 PTPN11 PTPN14 PTPN3 PTPN4 PTPN6 PTPN9 PTPRC PTPRCAP PTPRN PTPRO PTPRR PTTG1 PUDP PUF60 PUS1 PVR PXMP2 PYCARD PYCR1 R3HCC1 R3HDM1 RAB11FIP1 RAB11FIP2 RAB15 RAB21 RAB27A RAB31 RAB3A RAB4A RAB6B RAB7A RABL3 RAC1 RACGAP1 RAD1 RAD21 RAD51 RAD54B RAD9A RADX RALB RALGPS1 RALY RAMP1 RANBP10 RANBP17 RASSF1 RB1CC1 RBBP5 RBBP6 RBBP7 RBFOX1 RBKS RBM15 RBM19 RBM23 RBM26 RBM34 RBM41 RBM47 RBM5 RBP4 RCAN1 RCBTB2 RCN1 RDH11 RDH5 REEP2 REEP4 REEP5 RELB RENBP RERGL RFC5 RFK RFPL2 RFWD3 RFX7 RGS1 RGS12 RGS4 RHBDF2 RHCE RHOQ RIC3 RIGI RIMBP2 RIT1 RIT2 RITA1 RLN2 RMC1 RMDN3 RMND5A RNF10 RNF123 RNF128 RNF144A RNF2 RNF216 RNF24 RNF25 RNF31 RNF7 RNFT1 RNFT2 RNMT ROBO1 ROM1 RPA1 RPA4 RPAP2 RPE RPF1 RPGR RPL11 RPL13A RPL15 RPL23A RPL3 RPL32 RPL36 RPL36AL RPL37 RPL39L RPL41 RPL5 RPL6 RPL7A RPLP1 RPP30 RPP38 RPS16 RPS23 RPS27A RPS3A RPS6KA6 RPS9 RPSA RRAD RRAGB RRAGC RRAGD RRAS2 RRP1 RRP15 RRP7A RRP8 RRS1 RSAD1 RSL1D1 RSU1 RTL8A RTL8C RTP4 RUSC2 RUVBL1 RUVBL2 RWDD1 S100A13 S100A8 S100B S1PR1 SAC3D1 SACK1E SACM1L SACS SAMD9 SAMM50 SAP18 SAR1A SAR1B SARAF SARDH SAT1 SATB1 SBF1 SCAF8 SCAMP5 SCARB1 SCD SCEL SCG2 SCML2 SCN3B SCN8A SCNM1 SCNN1B SCNN1D SCP2 SCPEP1 SCRN1 SCRN3 SCYL3 SDC2 SDF2 SDHA SEC11A SEC13 SEC14L5 SEC23IP SEC61A2 SEC63 SEH1L SELENOT SELENOW SELL SEMA4D SEMA6C SEMA6D SENP3 SEPHS1 SERPINA1 SERPINB13 SERPINB6 SERPINE2 SERTAD3 SETD1B SETD3 SEZ6L SF3B1 SF3B3 SFPQ SFRP1 SFXN1 SGCA SGCB SGSM2 SH2D3A SH3BP5 SHC1 SHCBP1 SHFL SHQ1 SIGLEC7 SIGMAR1 SIL1 SIRT1 SIRT4 SIVA1 SIX1 SKAP1 SLAMF7 SLC11A2 SLC12A5 SLC14A2 SLC15A3 SLC16A2 SLC16A6 SLC17A6 SLC19A2 SLC1A2 SLC1A3 SLC1A4 SLC20A1 SLC22A17 SLC25A1 SLC25A13 SLC25A15 SLC25A22 SLC25A24 SLC25A38 SLC26A2 SLC27A2 SLC27A3 SLC29A2 SLC2A4RG SLC31A2 SLC33A1 SLC35A1 SLC35A2 SLC35D1 SLC35F2 SLC37A4 SLC38A10 SLC39A6 SLC46A3 SLC48A1 SLC4A1AP SLC52A1 SLC67A1 SLC6A11 SLC6A12 SLC6A16 SLC6A9 SLC7A11 SLC9A1 SLC9A2 SLCO4A1 SLIRP SMAD1 SMAGP SMARCA5 SMC4 SMG9 SMIM7 SMNDC1 SMYD2 SNAI1 SNAP25 SNAPC1 SNF8 SNRK SNRNP25 SNRPD1 SNRPD3 SNRPE SNRPF SNUPN SNX11 SNX13 SNX27 SNX6 SOCS1 SOCS2 SORBS1 SORBS3 SORCS3 SORD SOS1 SOX12 SOX13 SOX2 SOX21 SOX3 SP4 SPAG4 SPAG5 SPAST SPCS1 SPDL1 SPG7 SPINT1 SPP1 SPTAN1 SPTLC1 SPTLC2 SQLE SQOR SRC SREK1IP1 SRGAP3 SRGN SRI SRP54 SRPRB SRPX SRRM1 SRRT SRSF3 SS18L2 SSBP2 SSH3 SSR1 SSR2 SSX2IP SSX7 ST13 ST3GAL2 STAC STAMBP STAP1 STAP2 STARD13 STAT1 STAT2 STC2 STEEP1 STK10 STMN1 STS STXBP1 STXBP5L SUPT16H SUPT7L SUSD4 SUSD5 SUV39H1 SUV39H2 SYK SYN1 SYNCRIP SYNE2 SYNGR3 SYNPO SYP SZRD1 TAC3 TACC3 TAF10 TAF7 TALDO1 TANK TARDBP TAS2R16 TATDN2 TBC1D15 TBC1D16 TBC1D22A TBC1D2B TBC1D5 TBCB TBPL1 TBR1 TBX19 TBX21 TBX3 TBX5 TBX6 TBXA2R TCAF1 TCF25 TCFL5 TCN1 TCTN1 TDP1 TDRKH TECPR2 TECR TEDC2 TEF TEFM TERF2 TERF2IP TESK1 TET3 TF TFAP4 TFF3 TGFA TGFB1I1 TGFB3 TGFBR1 TGFBR2 TGIF1 TGM2 THADA THAP1 THAP4 THUMPD2 TIAM1 TICAM1 TIE1 TIMM23 TIMM8B TIPARP TIPIN TLCD3A TLN1 TLR5 TLR7 TM4SF5 TM6SF1 TM9SF4 TMA16 TMBIM1 TMBIM6 TMC6 TMCO6 TMED3 TMEM106C TMEM11 TMEM126B TMEM127 TMEM140 TMEM151B TMEM214 TMEM248 TMEM260 TMEM268 TMEM33 TMEM35A TMEM43 TMEM62 TMEM70 TMOD2 TMPO TMUB2 TMX1 TNFAIP1 TNFAIP3 TNFAIP6 TNFRSF10B TNFRSF11A TNFRSF11B TNFRSF12A TNFSF10 TNFSF15 TNIK TNK2 TNN TNNC1 TNPO1 TOMM20 TOMM34 TOP1 TOP2A TOP2B TP53AIP1 TP53I11 TP53I3 TPCN1 TPK1 TPP1 TPPP TPSB2 TPST2 TPX2 TRAK2 TRAM2 TRANK1 TRAPPC11 TRAPPC6A TREM1 TRIAP1 TRIM14 TRIM21 TRIM28 TRIM33 TRIM44 TRIM46 TRIM62 TRIP13 TRIP6 TRMT1 TRMT61B TRMU TRPC1 TRPM2 TRPV4 TSC1 TSC22D1 TSC22D3 TSGA10 TSKS TSKU TSLIG3A TSPAN13 TSPAN3 TSPAN6 TSPAN7 TSPAN8 TSPYL1 TSPYL2 TSR1 TTF1 TTK TTLL7 TTYH1 TUBA8 TUBB TUBB6 TUBGCP3 TUFM TULP3 TULP4 TUSC3 TUT7 TXLNA TXLNG TXNL4A TXNRD1 U2AF1 U2SURP UAP1 UBA2 UBA6 UBA7 UBAP1 UBAP2 UBE2C UBE2E1 UBE2V2 UBE2W UBE2Z UBE3B UBE4A UBL3 UBQLN2 UBR7 UCK2 UFM1 UGCG UGT8 UIMC1 ULK1 UPF1 UPK1A UQCR10 UQCR11 UQCRFS1 UQCRQ URGCP UROS USB1 USF2 USO1 USP1 USP10 USP15 USP24 USP27X USP6NL USP7 UTP25 UTP3 VAMP5 VAMP8 VAPA VAPB VAT1 VAV2 VAV3 VCPIP1 VCPKMT VGLL4 VIPAS39 VOPP1 VPS13B VPS28 VPS33B VPS35 VPS35L VPS37C VPS45 VPS8 VRK1 VRK2 VSNL1 VSTM4 VTI1B VWA5A WAPL WARS1 WASF3 WASHC4 WBP4 WDCP WDFY3 WDR1 WDR41 WDR45 WDR47 WDR7 WDR74 WFS1 WIZ WNT5B WNT6 XBP1 XPA XPC XPNPEP1 XPO1 XPO6 XPO7 XPOT XRCC5 YAP1 YARS1 YIF1A YIPF1 YIPF3 YJU2B YKT6 YOD1 YPEL5 YTHDC1 ZBED5 ZBED8 ZBTB22 ZBTB43 ZBTB44 ZBTB48 ZC2HC1A ZC3H12A ZC3H4 ZC4H2 ZCCHC8 ZDHHC13 ZDHHC24 ZDHHC7 ZFP37 ZFYVE21 ZHX2 ZIC1 ZKSCAN1 ZKSCAN3 ZKSCAN4 ZMPSTE24 ZMYM1 ZMYND10 ZNF10 ZNF133 ZNF140 ZNF175 ZNF180 ZNF207 ZNF219 ZNF222 ZNF253 ZNF263 ZNF280D ZNF282 ZNF318 ZNF334 ZNF35 ZNF350 ZNF365 ZNF391 ZNF394 ZNF428 ZNF451 ZNF467 ZNF510 ZNF532 ZNF550 ZNF562 ZNF589 ZNF593 ZNF623 ZNF646 ZNF668 ZNF74 ZNF770 ZNF787 ZNF79 ZNF804A ZNHIT3 ZPR1 ZRSR2 ZSCAN31 ZSWIM8 ZWILCH
